Paper: PMC8461318
Source: Rummagene, which extracts columns of genes from supplementary tables. Genes are given as human symbols even where the study used another organism, and not in the table's order.

Column: fonc-11-705547.nxml--Gene
Caption: 1 (UPP1). The coefficient of each gene was calculated by multivariate Cox regression analysis (**Table 1**)  Coefficients based on a multivariate Cox regression analysis of the selected genesMDKNMNAT3PDPNPARVBSERPINB1UPP1
Genes (6): MDK NMNAT3 PARVB PDPN SERPINB1 UPP1
